Source: Rummagene, which extracts columns of genes from supplementary tables. Genes are given as human symbols even where the study used another organism, and not in the table's order.

Genes (1754): A2M AAK1 ABCA8 ABCB1 ABCC4 ABCD4 ABHD17B ABHD2 ABI3BP ABLIM1 ABLIM3 ABR ACE ACKR1 ACKR2 ACKR3 ACKR4 ACKR5 ACTA2 ACTB ACTG1 ACTN1 ACTN4 ACVRL1 ADAM10 ADAM15 ADAM19 ADAMTS1 ADAMTS18 ADAMTS4 ADAMTS5 ADAMTS6 ADAMTS9 ADD1 ADD3 ADGRF5 ADGRG1 ADGRG3 ADGRG6 ADGRL2 ADGRL4 ADI1 ADIPOR2 ADIRF ADM ADRA2C ADRB2 ADRM1 ADSS2 AEBP1 AFAP1 AFAP1L1 AFAP1L2 AGPAT1 AGPAT2 AHNAK AHNAK2 AHR AIF1L AKAP1 AKAP12 AKR1A1 AKR1B1 AKR1C1 AKR1C2 ALDH1A1 ALDH1A2 ALDH2 ALPL AMD1 ANAPC11 ANAPC16 ANGPT2 ANGPTL4 ANK1 ANK2 ANKRD1 ANKRD10 ANKRD37 ANKS1A ANTXR2 ANXA1 ANXA2 ANXA3 ANXA5 AOC3 AOPEP AP2A2 AP2S1 APLN APLNR APLP2 APOD APOE APOL3 APOLD1 APP APRT AQP1 AR ARC ARHGAP17 ARHGAP18 ARHGAP21 ARHGAP29 ARHGAP4 ARHGDIB ARHGEF15 ARHGEF2 ARHGEF7 ARK2C ARL15 ARL4A ARL4C ARL5A ARL6IP1 ARL6IP4 ARL6IP5 ARMH4 ARPC1B ARPC5 ARRDC2 ARRDC3 ART4 ASAH1 ASGR1 ASPH ASRGL1 ASS1 ASXL1 ATF6 ATOH8 ATP13A3 ATP1A1 ATP1B3 ATP2A3 ATP5F1C ATP5F1E ATP5IF1 ATP5PF ATP6V0E1 ATP6V1G1 ATP8A1 ATRAID ATXN7L3B AUTS2 AZIN1 B2M B3GALNT1 B3GNT5 B3GNT7 BACE2 BACH1 BCAM BCAP29 BCAP31 BCAR1 BCAT1 BCHE BCL7C BCO2 BEX4 BGN BHLHE40 BHMT2 BLCAP BMP2 BMP2K BMP4 BMP6 BMPR2 BMX BNC2 BNIP3 BNIP3L BOK BPNT2 BPTF BSG BST2 BTBD3 BTG1 BTG2 BTNL9 BZW1 C11orf58 C11orf96 C12orf57 C17orf58 C19orf33 C1QB C1QTNF1 C1orf122 C1orf198 C1orf54 C21orf91 C2CD4B C6orf141 C7 C8orf33 CA2 CA4 CABLES1 CADM3 CALCOCO2 CALCRL CALD1 CALM1 CALM2 CALR CALU CAMK1 CAMK1D CAMK2D CANX CAPN2 CAPZA2 CASKIN2 CAST CAV1 CAV2 CAVIN1 CAVIN2 CAVIN3 CBX5 CCDC102B CCDC141 CCDC149 CCDC25 CCDC3 CCDC47 CCDC50 CCDC69 CCDC71L CCDC80 CCDC88C CCL14 CCL2 CCL21 CCL23 CCN1 CCN2 CCND1 CCND2 CCNG2 CCT5 CD151 CD24 CD300LG CD302 CD320 CD34 CD36 CD38 CD46 CD47 CD55 CD58 CD63 CD68 CD74 CD81 CD82 CD9 CD93 CD99 CDC42BPA CDC42EP5 CDC42SE2 CDH11 CDH13 CDH5 CDK19 CDK6 CDKL1 CDKN1C CEACAM1 CEBPB CEBPD CEMIP2 CEP170 CEP85L CERS6 CFAP36 CFAP97 CFH CFI CFL1 CGNL1 CH25H CHCHD10 CHCHD2 CHRDL1 CHRM3 CHST12 CHST15 CIB1 CIRBP CISD1 CITED4 CKAP4 CLCN3 CLDN5 CLEC14A CLEC2B CLIC4 CLIC5 CLU CMBL CMIP CMPK2 CMTM3 CNBP CNIH4 CNKSR3 CNN3 COBLL1 COL15A1 COL18A1 COL21A1 COL3A1 COL4A1 COL4A2 COL6A2 COL8A1 COLEC12 COMP COPE COPZ1 COTL1 COX17 COX4I2 COX6A1 COX6B1 COX6C COX7A2 COX8A COXFA4 COXFA4L2 CP CPE CPLX1 CPM CPVL CPXM2 CRACR2B CREB3L2 CREB5 CREG1 CRIM1 CRIP1 CRIP2 CRISPLD2 CRTAC1 CRYBG3 CSF2RB CSF3 CSGALNACT1 CSNK1A1 CSRP1 CSRP2 CST3 CSTB CTDSPL CTHRC1 CTNNAL1 CTSB CTSC CTSD CTSH CTSL CTSZ CTTNBP2 CTTNBP2NL CX3CL1 CXCL1 CXCL12 CXCL2 CXCL8 CXXC5 CYB561 CYB5R3 CYB5R5 CYBA CYGB CYP1B1 CYP4B1 CYRIA CYSLTR1 CYSTM1 CYTH1 CYTH3 DAAM1 DAB2 DAD1 DAPK1 DBI DBNDD2 DCN DDAH1 DDIT4 DDR2 DDX3Y DEGS1 DELE1 DENND2A DENND3 DEPP1 DEPTOR DHH DHODH DHRS3 DHRS7 DIPK1B DIPK2B DIXDC1 DKK3 DLG1 DLL4 DMTN DNAJB1 DNAJC3 DNASE1L3 DNM3 DOC2B DOCK11 DOCK5 DOCK8 DOCK9 DOK5 DPEP2 DPP4 DPYSL3 DRAP1 DSP DST DSTN DTL DTX1 DUSP1 DUSP23 DUSP6 DUSP8 DYNC1I2 DYNLL1 DYNLRB1 DYRK3 EBF1 ECE1 ECHS1 EDN1 EDNRB EEF1B2 EEF1G EEIG1 EFCAB14 EFCC1 EFEMP1 EFEMP2 EFNA5 EFNB1 EFNB2 EGFL8 EGLN1 EGLN3 EGR1 EGR3 EHD4 EID1 EIF1B EIF2B2 EIF3E EIF4EBP1 EIF4G2 EIF5A ELAPOR2 ELF1 ELK3 ELL2 ELN ELOB ELOVL7 EMILIN1 EMP1 EMP2 EMP3 ENG ENO1 ENOSF1 ENPP2 ENPP4 ENTPD1 ENTREP1 EPAS1 EPB41L2 EPB41L3 EPB41L4A EPHA3 EPHA4 EPHB4 EPHX1 EPS15 EPS8 EPS8L1 EPSTI1 ERC1 ERH ERICH1 ERRFI1 ESAM ETFB ETS1 ETS2 EVA1B EVA1C EXOC3L1 EXT1 F11R F2R F2RL3 F8 FABP4 FABP5 FADS3 FAM107A FAM107B FAM110D FAM114A1 FAM124B FAM135A FAM13C FAM167B FAM171A1 FAM174B FAM241A FAM3C FAM89A FARP1 FBLIM1 FBLN2 FBLN5 FBN1 FBXO31 FCGR2A FCGRT FCN3 FDPS FGF18 FGF2 FGF21 FGL2 FHL1 FHL2 FILIP1 FILIP1L FKBP11 FKBP1A FLI1 FLNA FLNB FLNC FLT1 FLT4 FMO2 FMOD FN1 FNBP1 FOS FOXC1 FOXC2 FOXP1 FOXP2 FRMD4A FRMD4B FRMD6 FRYL FSCN1 FSTL1 FTH1 FTL FUS FUT8 FXYD2 FXYD6 FZD10 FZD4 G0S2 G6PD GABARAPL2 GADD45A GADD45B GADD45GIP1 GALNT1 GALNT18 GAPDH GARRE1 GAS2L1 GAS6 GAS7 GASK1B GATA6 GBP2 GBP4 GCH1 GCLM GCNT2 GCOM1 GDF7 GFOD1 GFUS GGA1 GGT5 GIMAP4 GIMAP7 GIMAP8 GJA1 GJA4 GJA5 GJC2 GLIPR2 GLIS3 GLT8D2 GLUL GMDS GMFG GMNN GNAI2 GNAQ GNAS GNB1 GNB4 GNB5 GNG11 GNG12 GNPTAB GNS GOLM1 GOPC GPIHBP1 GPM6A GPR146 GPR183 GPRC5B GPSM3 GPX3 GPX4 GRAP GRAPL GRB14 GRPEL2 GSN GSTO1 GSTP1 GUCY1A1 GUK1 GUSB GYPC H1-0 H1-10 H2AJ H3-3A H3-3B H6PD HAPLN3 HBEGF HDLBP HEBP1 HECW2 HEG1 HERC6 HERPUD1 HES1 HES4 HEY1 HEY2 HGF HHEX HHIP HIC1 HIF1A HIF3A HILPDA HINT1 HIP1 HIP1R HIPK3 HLA-A HLA-B HLA-C HLA-DMA HLA-DPA1 HLA-DPB1 HLA-DQA1 HLA-DQB1 HLA-DRA HLA-DRB1 HLA-DRB5 HLA-E HLA-F HMGA1 HMGN3 HMOX1 HNRNPH3 HOMER2 HOMER3 HOXD10 HOXD8 HOXD9 HRCT1 HS3ST1 HSD17B12 HSP90B1 HSPA12B HSPA1A HSPA1B HSPA2 HSPA5 HSPA6 HSPB1 HSPG2 HYAL2 HYI IARS2 ICAM1 ICAM2 ID1 ID2 IER2 IER3 IFI16 IFI27 IFI27L2 IFI44 IFI44L IFI6 IFIT1 IFIT3 IFITM1 IFNAR2 IFNGR1 IFRD1 IGF1 IGF1R IGF2 IGFBP2 IGFBP3 IGFBP4 IGFBP5 IGFBP6 IGFBP7 IGSF3 IL13RA1 IL17RA IL1R1 IL32 IL33 IL33R IL3RA IL6 IL6ST IL7 IMPA1 INHBB INSIG2 INTS6 IPMK IQSEC1 IRAK3 IRF1 IRF8 IRF9 IRX3 ISG15 ISG20 ITGA1 ITGA11 ITGA2 ITGA3 ITGA5 ITGA6 ITGA9 ITGAV ITGB1BP1 ITGB3 ITGB4 ITGB5 ITIH5 ITM2A ITM2B ITPKB ITPR1 ITPR2 ITPRID2 ITSN1 ITSN2 IVNS1ABP JAG1 JAG2 JAK1 JAM2 JPT1 JUN JUNB JUND JUP KALRN KANK1 KANK2 KANK3 KBTBD11 KCNB1 KCNE4 KCNJ2 KCNJ8 KCNN3 KCTD12 KCTD17 KDELR1 KDM7A KDR KHDRBS3 KIAA1217 KIAA1671 KIF26A KITLG KLF13 KLF2 KLF6 KLF7 KLHL13 KLHL4 KLK10 KRT10 KRT18 KRT19 KRT8 KRTCAP2 LAMA2 LAMA4 LAMA5 LAMB1 LAMC2 LAP3 LAPTM4A LAPTM5 LARP6 LAYN LCN10 LCN6 LDHA LDHB LDLR LENG8 LEPR LEPROT LGALS1 LGALS3 LHFPL6 LHX6 LIFR LIMA1 LIMCH1 LIMS1 LIMS2 LITAF LMAN2 LMCD1 LMO2 LMOD1 LNX1 LOX LOXL2 LPAR6 LPCAT2 LPCAT4 LPIN2 LPL LRATD1 LRATD2 LRCH2 LRIG1 LRP1 LRP5 LRP6 LRPAP1 LRRC1 LRRC15 LRRC32 LRRC8A LRRFIP1 LRRN4CL LSM7 LSR LTBP1 LTBP4 LTBR LTC4S LUZP1 LXN LY96 LYN LYSMD2 LYST LYVE1 MAF MAFF MAGED1 MAGED2 MALL MAML2 MAN1A1 MAOA MAP1B MAP1LC3B MAP2 MAP3K1 MAP3K8 MAP4 MAP4K2 MAP4K3 MAP7D1 MAPK3 MARCKS MARCKSL1 MARVELD1 MAST4 MAT2A MBOAT1 MBOAT7 MBP MCAM MCF2L MCFD2 MCRIP1 MDFIC MDK MECOM MED10 MED13L MEF2C MEIS2 MEOX1 MEOX2 METRNL MFAP4 MGAT1 MGAT4B MGAT5 MGLL MGP MGST2 MGST3 MICAL2 MICOS10 MIDN MIF MIGA1 MINDY2 MLEC MLPH MMP1 MMP16 MMP2 MMP21 MMP28 MMRN1 MMRN2 MOB2 MORF4L1 MPC1 MPEG1 MPG MPHOSPH8 MPP7 MPST MPZL2 MRC1 MRPL14 MRPL32 MRPL33 MRPL41 MRTFB MSI2 MSMP MSRB3 MSX1 MT-ATP8 MT-CO3 MT-ND1 MT-ND2 MT-ND3 MT1A MT1E MT1F MT1M MT1X MT2A MTCH1 MTSS1 MTURN MTUS1 MUSTN1 MX1 MXD4 MXRA7 MYCT1 MYDGF MYEF2 MYL12A MYL12B MYL6 MYL9 MYO10 MYO1B MYO1D MYOF MYRIP MYZAP MZT2A MZT2B N4BP3 NAA38 NAMPT NAP1L4 NARF NAV1 NCOA7 NDNF NDRG1 NDRG2 NDRG4 NDUFA11 NDUFA13 NDUFB10 NDUFB2 NDUFB7 NDUFB8 NDUFC2 NDUFS5 NDUFS6 NDUFS7 NDUFV2 NEBL NECTIN3 NEDD9 NEO1 NES NET1 NEURL1B NEXN NFATC1 NFE2L1 NFIA NFIC NFIX NFKBIA NFKBIZ NHERF2 NHSL1 NHSL2 NHSL3 NIBAN2 NICOL1 NINJ1 NINL NKAIN2 NNMT NOL7 NOP53 NOS1AP NOSTRIN NOTCH3 NOTCH4 NPC2 NPDC1 NPM1 NPNT NPTN NQO1 NR1H3 NR2F1 NR2F2 NR4A1 NR4A2 NRCAM NRDE2 NRG1 NRN1 NRP1 NRP2 NSG1 NT5C NT5E NTAN1 NTN1 NTRK2 NTS NUAK1 NUCKS1 NUDT14 NUDT4 NUPR1 OAF OAS2 OAS3 OAZ1 OBSCN OCIAD2 OLFM1 OLFML1 OMD ORAI1 OSBP OSBPL5 OSMR OST4 P4HB PABPC1 PACSIN2 PAK2 PALD1 PALLD PALM PALMD PAPLN PARD3B PARD6G PARK7 PARVA PAWR PBX1 PCBD1 PCDH12 PCDH17 PCDH19 PCLO PCSK5 PCSK6 PDCD4 PDE1A PDE4B PDGFA PDGFB PDGFD PDGFRB PDIA3 PDIA4 PDIA5 PDIA6 PDK4 PDLIM1 PDLIM3 PDLIM4 PDPN PDZD2 PEBP1 PECAM1 PELI1 PEPD PERP PEX3 PFKP PFN1 PGAM1 PGD PGF PGM2L1 PGM5 PHACTR4 PHB1 PHLDA1 PHLDA3 PHLDB2 PHLDB3 PI16 PIEZO1 PIEZO2 PIGX PIK3C2A PIK3C2B PIK3C2G PIK3R1 PIK3R3 PIM3 PITPNC1 PKHD1L1 PKIG PKM PKN3 PKP1 PKP4 PLA2R1 PLAC9 PLAU PLAUR PLBD1 PLCB1 PLCB4 PLCE1 PLCL1 PLCXD3 PLD1 PLEC PLEKHA4 PLEKHA5 PLEKHF2 PLEKHG2 PLEKHG3 PLEKHO1 PLIN2 PLIN5 PLK2 PLLP PLOD2 PLPBP PLPP1 PLPP2 PLPP3 PLS3 PLSCR1 PLSCR4 PLVAP PMAIP1 PMEPA1 PNPLA2 PODXL POF1B POLR2L POMP PON2 POSTN PPA1 PPARG PPDPF PPFIBP1 PPIA PPIB PPIP5K2 PPP1R14A PPP1R14B PPP1R15A PPP1R2 PPP1R9A PPP2R5A PRCP PRDM1 PRDM16 PRDX1 PRDX2 PRDX5 PRDX6 PRELID1 PRELP PREX1 PREX2 PRICKLE4 PRKAA2 PRKAR1A PRKAR1B PRKCZ PRKG1 PRKX PRMT1 PROCR PROX1 PRRX1 PRSS23 PRXL2A PSAP PSIP1 PSMA7 PSMB6 PSMB7 PSMD1 PSMD2 PTGDS PTGER4 PTGFRN PTGIS PTGR1 PTGS1 PTGS2 PTMS PTPN14 PTPN3 PTPRB PTPRD PTPRE PTPRF PTPRG PTPRM PTTG1IP PTX3 PXDN RAB11A RAB11FIP1 RAB11FIP5 RAB31 RAB3C RAB3IL1 RAB6B RABAC1 RAC1 RADIL RAI14 RAI2 RALA RALGAPA2 RAMP2 RAMP3 RAPGEF2 RAPGEF3 RARRES2 RASA4 RASAL2 RASGRF2 RASGRP3 RASSF4 RASSF8 RASSF9 RBM22 RBMS2 RBP1 RBP7 RCAN1 RCSD1 RDX RECK REEP1 REEP3 REEP5 RELL1 RELN REP15 REPS2 REXO2 RFC1 RFLNB RFTN1 RGCC RGS16 RGS3 RGS5 RHBDF2 RHOB RHOC RHOJ RHOU RINL RNASE1 RNASEH2C RNASEK RND3 RNF144B RNF152 RNF181 RNF19A RO60 ROBO3 ROMO1 RPL13A RPL31 RPL32 RPL34 RPL36A RPL37 RPL4 RPLP0 RPN2 RPS18 RPS2 RPS23 RPS26 RPS27L RPS4Y1 RPS6 RPS6KA5 RPSA RRAD RRAS RSAD2 RSPO3 RWDD1 RYR3 S100A10 S100A11 S100A13 S100A16 S100A4 S100A6 S1PR1 S1PR4 SAP18 SASH1 SAT1 SAV1 SBSPON SCARA3 SCARB1 SCARB2 SCG3 SCN11A SCN3A SCN3B SCN9A SCNN1B SDC3 SDC4 SDF2L1 SEC14L1 SEC31A SEC61B SELE SELENOM SELENOP SELENOT SELENOW SELP SEMA3A SEMA3D SEMA3E SEMA3G SEMA6A SEMA7A SERF2 SERINC1 SERPINB1 SERPINB11 SERPINB6 SERPINB9 SERPINE1 SERPINE2 SERPINH1 SERTAD1 SESN3 SF3B5 SGCE SGIP1 SGK1 SGMS2 SH3BGRL2 SH3BGRL3 SH3BP5 SH3RF2 SHC1 SHC2 SHE SHROOM1 SHROOM4 SIN3B SIPA1 SIPA1L2 SIRPA SIVA1 SKP1 SLC12A2 SLC14A1 SLC15A3 SLC16A11 SLC16A3 SLC22A23 SLC24A1 SLC25A25 SLC25A37 SLC25A6 SLC27A3 SLC2A1 SLC2A3 SLC38A1 SLC38A2 SLC40A1 SLC44A1 SLC45A4 SLC48A1 SLC4A7 SLC6A6 SLC7A1 SLC7A11 SLC7A2 SLC9A9 SLCO2A1 SLCO2B1 SLFN5 SLITRK5 SLPI SLURP2 SMAD1 SMAD3 SMAD6 SMAGP SMARCA2 SMIM19 SMIM7 SMOC1 SMTN SMYD2 SNAI1 SNCA SNCG SNRK SNTB2 SNX2 SNX9 SOCS3 SOD2 SON SORBS1 SORBS2 SORT1 SOS1 SOX13 SOX17 SOX18 SOX4 SOX7 SPARC SPARCL1 SPATA13 SPCS1 SPCS2 SPECC1 SPHK1 SPNS2 SPOCK1 SPPL2A SPRY1 SPTAN1 SPTBN1 SPTLC2 SQSTM1 SRGAP3 SRGN SRP14 SRPK1 SRPX SSH1 SSR3 SSR4 SSUH2 ST6GAL1 ST6GALNAC3 ST8SIA6 STAB1 STAB2 STAT1 STC1 STEAP4 STK32B STK38L STMN1 STOM STON2 STOX2 STX7 STXBP6 SULF1 SULF2 SULT1B1 SUMO2 SURF4 SWAP70 SYNE1 SYNE2 SYNJ2 SYNM SYNPO SYNPO2 SYT1 SYT11 SYT15 TACC1 TACR1 TACSTD2 TAGLN TAGLN2 TAGLN3 TANC2 TAPBP TBX1 TBX3 TC2N TCF15 TCIM TCN2 TERF1 TESC TFF3 TFPI TFPI2 TGFB1 TGFB2 TGFBR2 TGFBR3 TGFBRAP1 TGM2 TGOLN2 THBD THBS1 THEM6 THSD1 THSD4 THSD7A TIAM1 TIE1 TIMM13 TIMP1 TIMP2 TIMP3 TIMP4 TINAGL1 TIPE1 TIPE3 TJP1 TKT TLE1 TLE5 TLL1 TLN1 TLN2 TM4SF1 TM4SF18 TM6SF1 TMBIM4 TMBIM6 TMC7 TMED3 TMED9 TMEM100 TMEM120A TMEM123 TMEM140 TMEM158 TMEM178A TMEM204 TMEM205 TMEM273 TMEM35B TMEM47 TMEM50A TMEM59 TMEM63A TMEM88 TMEM9 TMEM98 TMOD1 TMOD2 TMSB10 TMSB4X TMT1A TMTC1 TMX4 TNFAIP3 TNFRSF11A TNFRSF12A TNFRSF1B TNFRSF21 TNFRSF4 TNFRSF6B TNFSF15 TNIP1 TNK2 TNXB TOMM6 TOR4A TOX2 TP53I11 TPD52L1 TPI1 TPM1 TPM2 TPM4 TPO TPT1 TRAM1 TRAPPC10 TRAPPC5 TRAPPC6A TRIOBP TRMT9B TSHZ2 TSPAN11 TSPAN13 TSPAN2 TSPAN4 TSPAN5 TSPAN7 TSPO TTLL3 TTN TUBA1A TUBA4A TUSC3 TXN TXNDC17 TXNDC5 TXNIP TXNL4B TXNRD1 UACA UBE2H UBE2M UBTD1 UCHL1 UCP2 UGP2 UNC50 UNC5B UPP1 UQCR11 UQCRQ USHBP1 USP13 USP31 USP33 USP54 UTRN VAMP8 VAV3 VCAM1 VCAN VCP VDAC1 VEGFA VEGFB VEGFC VIM VPS35L VPS36 VSIR VWA1 VWF WFS1 WIPF3 WNK1 WSB1 WWTR1 XAF1 YBX1 YPEL2 YWHAG YWHAH YWHAQ ZBTB16 ZBTB38 ZDHHC14 ZDHHC17 ZFAND2A ZFHX3 ZFP36L1 ZFPM2 ZMYND8 ZNF385D ZNF467 ZNF706
Column: pone.0296264.s012.xlsx-S1_File_EC_Markers-Unnamed_0
Caption: ECs with respect to the other populations include ZNF385D and MRTFB (S1 File in **S1 Data**)  Cell population markers.Cell markers and gene expression differences among endothelial cell (S1), smooth muscle cell (S2-S3), fibroblast (S4), and immune cell (S5) subpopulations as determined by Wilcoxon signed ranks tests.(XLSX)  Click here for additional data file

Genes (1743): A2M AAK1 ABCA8 ABCB1 ABCC4 ABCD4 ABHD17B ABHD2 ABI3BP ABLIM1 ABLIM3 ABR ACE ACKR1 ACKR2 ACKR3 ACKR4 ACKR5 ACTA2 ACTB ACTG1 ACTN1 ACTN4 ACVRL1 ADAM10 ADAM15 ADAM19 ADAMTS1 ADAMTS18 ADAMTS4 ADAMTS5 ADAMTS6 ADAMTS9 ADD1 ADD3 ADGRF5 ADGRG1 ADGRG3 ADGRG6 ADGRL2 ADGRL4 ADI1 ADIPOR2 ADIRF ADM ADRA2C ADRB2 ADRM1 ADSS2 AEBP1 AFAP1 AFAP1L1 AFAP1L2 AGPAT1 AGPAT2 AHNAK AHNAK2 AHR AIF1L AKAP12 AKR1A1 AKR1B1 AKR1C1 AKR1C2 ALDH1A1 ALDH1A2 ALDH2 ALPL AMD1 ANAPC11 ANAPC16 ANGPT2 ANGPTL4 ANK1 ANK2 ANKRD1 ANKRD10 ANKRD37 ANKS1A ANTXR2 ANXA1 ANXA2 ANXA3 ANXA5 AOC3 AOPEP AP2A2 AP2S1 APLN APLNR APLP2 APOD APOE APOL3 APOLD1 APP APRT AQP1 AR ARC ARHGAP17 ARHGAP18 ARHGAP21 ARHGAP29 ARHGAP4 ARHGDIB ARHGEF15 ARHGEF2 ARHGEF7 ARK2C ARL15 ARL4A ARL4C ARL5A ARL6IP1 ARL6IP4 ARL6IP5 ARMH4 ARPC1B ARPC5 ARRDC2 ARRDC3 ART4 ASAH1 ASGR1 ASPH ASRGL1 ASS1 ASXL1 ATF6 ATOH8 ATP13A3 ATP1A1 ATP1B3 ATP2A3 ATP5F1C ATP5F1E ATP5IF1 ATP5PF ATP6V0E1 ATP6V1G1 ATP8A1 ATRAID ATXN7L3B AUTS2 AZIN1 B2M B3GALNT1 B3GNT5 B3GNT7 BACE2 BACH1 BCAM BCAP29 BCAP31 BCAR1 BCAT1 BCHE BCL7C BCO2 BEX4 BGN BHLHE40 BHMT2 BLCAP BMP2 BMP2K BMP4 BMP6 BMPR2 BMX BNC2 BNIP3 BNIP3L BOK BPNT2 BPTF BSG BST2 BTBD3 BTG1 BTG2 BTNL9 BZW1 C11orf58 C11orf96 C12orf57 C17orf58 C19orf33 C1QB C1QTNF1 C1orf122 C1orf198 C1orf54 C21orf91 C2CD4B C6orf141 C7 C8orf33 CA2 CA4 CABLES1 CADM3 CALCOCO2 CALCRL CALD1 CALM1 CALM2 CALR CALU CAMK1 CAMK1D CAMK2D CANX CAPN2 CAPZA2 CASKIN2 CAST CAV1 CAV2 CAVIN1 CAVIN2 CAVIN3 CBX5 CCDC102B CCDC141 CCDC149 CCDC25 CCDC3 CCDC47 CCDC50 CCDC69 CCDC71L CCDC80 CCDC88C CCL14 CCL2 CCL21 CCL23 CCN1 CCN2 CCND1 CCND2 CCNG2 CCT5 CD151 CD24 CD300LG CD302 CD320 CD34 CD36 CD38 CD46 CD47 CD55 CD58 CD63 CD68 CD74 CD81 CD82 CD9 CD93 CD99 CDC42BPA CDC42EP5 CDC42SE2 CDH11 CDH13 CDH5 CDK19 CDK6 CDKL1 CDKN1C CEACAM1 CEBPB CEBPD CEMIP2 CEP170 CEP85L CERS6 CFAP36 CFAP97 CFH CFI CFL1 CGNL1 CH25H CHCHD10 CHCHD2 CHRDL1 CHRM3 CHST12 CHST15 CIB1 CIRBP CISD1 CITED4 CKAP4 CLCN3 CLDN5 CLEC14A CLEC2B CLIC4 CLIC5 CLU CMBL CMIP CMPK2 CMTM3 CNBP CNIH4 CNKSR3 CNN3 COBLL1 COL15A1 COL18A1 COL21A1 COL3A1 COL4A1 COL4A2 COL6A2 COL8A1 COLEC12 COMP COPE COPZ1 COTL1 COX17 COX4I2 COX6A1 COX6B1 COX6C COX7A2 COX8A COXFA4 COXFA4L2 CP CPE CPLX1 CPM CPVL CPXM2 CRACR2B CREB3L2 CREB5 CREG1 CRIM1 CRIP1 CRIP2 CRISPLD2 CRTAC1 CRYBG3 CSF2RB CSF3 CSGALNACT1 CSNK1A1 CSRP1 CSRP2 CST3 CSTB CTDSPL CTHRC1 CTNNAL1 CTSB CTSC CTSD CTSH CTSL CTSZ CTTNBP2 CTTNBP2NL CX3CL1 CXCL1 CXCL12 CXCL2 CXCL8 CXXC5 CYB561 CYB5R3 CYB5R5 CYBA CYGB CYP1B1 CYP4B1 CYRIA CYSLTR1 CYSTM1 CYTH1 CYTH3 DAAM1 DAB2 DAD1 DAPK1 DBI DBNDD2 DCN DDAH1 DDIT4 DDR2 DDX3Y DEGS1 DELE1 DENND2A DENND3 DEPP1 DEPTOR DHH DHODH DHRS3 DHRS7 DIPK1B DIPK2B DIXDC1 DKK3 DLG1 DLL4 DMTN DNAJB1 DNAJC3 DNASE1L3 DNM3 DOC2B DOCK11 DOCK5 DOCK8 DOCK9 DOK5 DPEP2 DPP4 DPYSL3 DRAP1 DSP DST DSTN DTL DTX1 DUSP1 DUSP23 DUSP6 DUSP8 DYNC1I2 DYNLL1 DYNLRB1 DYRK3 EBF1 ECE1 ECHS1 EDN1 EDNRB EEF1B2 EEF1G EEIG1 EFCAB14 EFCC1 EFEMP1 EFEMP2 EFNA5 EFNB1 EFNB2 EGFL8 EGLN1 EGLN3 EGR1 EGR3 EHD4 EID1 EIF1B EIF2B2 EIF3E EIF4EBP1 EIF4G2 EIF5A ELAPOR2 ELF1 ELK3 ELL2 ELN ELOB ELOVL7 EMILIN1 EMP1 EMP2 EMP3 ENG ENO1 ENOSF1 ENPP2 ENPP4 ENTPD1 ENTREP1 EPAS1 EPB41L2 EPB41L3 EPB41L4A EPHA3 EPHA4 EPHB4 EPHX1 EPS15 EPS8 EPS8L1 EPSTI1 ERC1 ERH ERICH1 ERRFI1 ESAM ETFB ETS1 ETS2 EVA1B EVA1C EXOC3L1 EXT1 F11R F2R F2RL3 F8 FABP4 FABP5 FADS3 FAM107A FAM107B FAM110D FAM114A1 FAM124B FAM135A FAM13C FAM167B FAM171A1 FAM174B FAM241A FAM3C FAM89A FARP1 FBLIM1 FBLN2 FBLN5 FBN1 FBXO31 FCGR2A FCGRT FCN3 FDPS FGF18 FGF2 FGL2 FHL1 FHL2 FILIP1 FILIP1L FKBP11 FKBP1A FLI1 FLNA FLNB FLNC FLT1 FLT4 FMO2 FMOD FN1 FNBP1 FOS FOXC1 FOXC2 FOXP1 FOXP2 FRMD4A FRMD4B FRMD6 FRYL FSCN1 FSTL1 FTH1 FTL FUS FUT8 FXYD2 FXYD6 FZD10 FZD4 G0S2 G6PD GABARAPL2 GADD45A GADD45B GADD45GIP1 GALNT1 GALNT18 GAPDH GARRE1 GAS2L1 GAS6 GAS7 GASK1B GATA6 GBP2 GBP4 GCH1 GCLM GCNT2 GCOM1 GDF7 GFOD1 GFUS GGA1 GGT5 GIMAP4 GIMAP7 GIMAP8 GJA1 GJA4 GJA5 GJC2 GLIPR2 GLIS3 GLT8D2 GLUL GMDS GMFG GMNN GNAI2 GNAQ GNAS GNB1 GNB4 GNB5 GNG11 GNG12 GNPTAB GNS GOLM1 GOPC GPIHBP1 GPM6A GPR146 GPR183 GPRC5B GPSM3 GPX3 GPX4 GRAP GRAPL GRB14 GRPEL2 GSN GSTO1 GSTP1 GUCY1A1 GUK1 GUSB GYPC H1-0 H1-10 H2AJ H3-3A H3-3B H6PD HAPLN3 HBEGF HDLBP HEBP1 HECW2 HEG1 HERC6 HERPUD1 HES1 HES4 HEY1 HEY2 HGF HHEX HHIP HIC1 HIF1A HIF3A HILPDA HINT1 HIP1 HIP1R HIPK3 HLA-A HLA-B HLA-C HLA-DMA HLA-DPA1 HLA-DPB1 HLA-DQA1 HLA-DQB1 HLA-DRA HLA-DRB1 HLA-DRB5 HLA-E HLA-F HMGA1 HMGN3 HMOX1 HNRNPH3 HOMER2 HOMER3 HOXD10 HOXD8 HOXD9 HRCT1 HS3ST1 HSD17B12 HSP90B1 HSPA12B HSPA1A HSPA1B HSPA2 HSPA5 HSPA6 HSPB1 HSPG2 HYAL2 HYI IARS2 ICAM1 ICAM2 ID1 ID2 IER2 IER3 IFI16 IFI27 IFI27L2 IFI44 IFI44L IFI6 IFIT1 IFIT3 IFITM1 IFNAR2 IFNGR1 IFRD1 IGF1 IGF1R IGF2 IGFBP2 IGFBP3 IGFBP4 IGFBP5 IGFBP6 IGFBP7 IGSF3 IL13RA1 IL17RA IL1R1 IL32 IL33 IL33R IL3RA IL6 IL6ST IL7 IMPA1 INHBB INSIG2 INTS6 IPMK IQSEC1 IRAK3 IRF1 IRF8 IRF9 IRX3 ISG15 ISG20 ITGA1 ITGA2 ITGA3 ITGA5 ITGA6 ITGA9 ITGAV ITGB1BP1 ITGB3 ITGB4 ITGB5 ITIH5 ITM2A ITM2B ITPKB ITPR1 ITPR2 ITPRID2 ITSN1 ITSN2 IVNS1ABP JAG1 JAG2 JAK1 JAM2 JPT1 JUN JUNB JUND JUP KALRN KANK1 KANK2 KANK3 KBTBD11 KCNB1 KCNE4 KCNJ2 KCNJ8 KCNN3 KCTD12 KCTD17 KDELR1 KDM7A KDR KHDRBS3 KIAA1217 KIAA1671 KIF26A KITLG KLF13 KLF2 KLF6 KLF7 KLHL13 KLHL4 KRT10 KRT18 KRT19 KRT8 KRTCAP2 LAMA2 LAMA4 LAMA5 LAMB1 LAMC2 LAP3 LAPTM4A LAPTM5 LARP6 LAYN LCN10 LCN6 LDHA LDHB LDLR LENG8 LEPR LEPROT LGALS1 LGALS3 LHFPL6 LHX6 LIFR LIMA1 LIMCH1 LIMS1 LIMS2 LITAF LMAN2 LMCD1 LMO2 LMOD1 LNX1 LOX LOXL2 LPAR6 LPCAT2 LPCAT4 LPIN2 LPL LRATD1 LRATD2 LRCH2 LRIG1 LRP5 LRP6 LRPAP1 LRRC1 LRRC15 LRRC32 LRRC8A LRRFIP1 LRRN4CL LSM7 LSR LTBP1 LTBP4 LTBR LTC4S LUZP1 LXN LY96 LYN LYSMD2 LYST LYVE1 MAF MAFF MAGED1 MAGED2 MALL MAML2 MAN1A1 MAOA MAP1B MAP1LC3B MAP2 MAP3K1 MAP3K8 MAP4 MAP4K2 MAP4K3 MAP7D1 MAPK3 MARCKS MARCKSL1 MARVELD1 MAST4 MAT2A MBOAT1 MBOAT7 MBP MCAM MCF2L MCFD2 MCRIP1 MDFIC MDK MECOM MED10 MED13L MEF2C MEIS2 MEOX1 MEOX2 METRNL MFAP4 MGAT1 MGAT4B MGAT5 MGLL MGP MGST2 MGST3 MICAL2 MICOS10 MIDN MIF MIGA1 MINDY2 MLEC MLPH MMP1 MMP16 MMP2 MMP28 MMRN1 MMRN2 MOB2 MORF4L1 MPC1 MPG MPHOSPH8 MPP7 MPST MPZL2 MRC1 MRPL14 MRPL32 MRPL33 MRPL41 MRTFB MSI2 MSMP MSRB3 MSX1 MT-ATP8 MT-CO3 MT-ND1 MT-ND2 MT-ND3 MT1A MT1E MT1F MT1M MT1X MT2A MTCH1 MTSS1 MTURN MTUS1 MUSTN1 MX1 MXD4 MXRA7 MYCT1 MYDGF MYEF2 MYL12A MYL12B MYL6 MYL9 MYO10 MYO1B MYO1D MYOF MYRIP MYZAP MZT2A MZT2B N4BP3 NAA38 NAMPT NAP1L4 NARF NAV1 NCOA7 NDNF NDRG1 NDRG2 NDRG4 NDUFA11 NDUFA13 NDUFB10 NDUFB2 NDUFB7 NDUFB8 NDUFC2 NDUFS5 NDUFS6 NDUFS7 NDUFV2 NEBL NECTIN3 NEDD9 NEO1 NES NET1 NEURL1B NEXN NFATC1 NFE2L1 NFIA NFIC NFIX NFKBIA NFKBIZ NHERF2 NHSL1 NHSL2 NHSL3 NIBAN2 NICOL1 NINJ1 NINL NKAIN2 NNMT NOL7 NOP53 NOS1AP NOSTRIN NOTCH3 NOTCH4 NPC2 NPDC1 NPM1 NPNT NPTN NQO1 NR1H3 NR2F1 NR2F2 NR4A1 NR4A2 NRCAM NRDE2 NRG1 NRN1 NRP1 NRP2 NSG1 NT5C NT5E NTAN1 NTN1 NTRK2 NTS NUAK1 NUCKS1 NUDT14 NUDT4 NUPR1 OAF OAS2 OAS3 OAZ1 OBSCN OCIAD2 OLFM1 OLFML1 OMD ORAI1 OSBP OSBPL5 OSMR OST4 P4HB PABPC1 PACSIN2 PAK2 PALD1 PALLD PALM PALMD PAPLN PARD3B PARD6G PARK7 PARVA PAWR PBX1 PCBD1 PCDH12 PCDH17 PCDH19 PCLO PCSK5 PCSK6 PDCD4 PDE1A PDE4B PDGFA PDGFB PDGFD PDGFRB PDIA3 PDIA4 PDIA5 PDIA6 PDK4 PDLIM1 PDLIM3 PDLIM4 PDPN PDZD2 PEBP1 PECAM1 PELI1 PEPD PERP PEX3 PFKP PFN1 PGAM1 PGD PGF PGM2L1 PGM5 PHACTR4 PHB1 PHLDA1 PHLDA3 PHLDB2 PHLDB3 PI16 PIEZO1 PIEZO2 PIGX PIK3C2A PIK3C2B PIK3C2G PIK3R1 PIK3R3 PIM3 PITPNC1 PKHD1L1 PKIG PKM PKN3 PKP1 PKP4 PLA2R1 PLAC9 PLAU PLAUR PLBD1 PLCB1 PLCB4 PLCE1 PLCL1 PLCXD3 PLD1 PLEC PLEKHA4 PLEKHA5 PLEKHF2 PLEKHG2 PLEKHG3 PLEKHO1 PLIN2 PLIN5 PLK2 PLLP PLOD2 PLPBP PLPP1 PLPP2 PLPP3 PLS3 PLSCR1 PLSCR4 PLVAP PMAIP1 PMEPA1 PNPLA2 PODXL POF1B POLR2L POMP PON2 POSTN PPA1 PPARG PPDPF PPFIBP1 PPIA PPIB PPIP5K2 PPP1R14A PPP1R14B PPP1R15A PPP1R2 PPP1R9A PPP2R5A PRCP PRDM1 PRDM16 PRDX1 PRDX2 PRDX5 PRDX6 PRELID1 PRELP PREX1 PREX2 PRICKLE4 PRKAA2 PRKAR1A PRKAR1B PRKCZ PRKG1 PRKX PRMT1 PROCR PROX1 PRRX1 PRSS23 PRXL2A PSAP PSIP1 PSMA7 PSMB6 PSMB7 PSMD1 PSMD2 PTGDS PTGER4 PTGFRN PTGIS PTGR1 PTGS1 PTGS2 PTMS PTPN14 PTPN3 PTPRB PTPRD PTPRE PTPRF PTPRG PTPRM PTTG1IP PTX3 PXDN RAB11A RAB11FIP1 RAB11FIP5 RAB31 RAB3C RAB3IL1 RAB6B RABAC1 RAC1 RADIL RAI14 RAI2 RALA RALGAPA2 RAMP2 RAMP3 RAPGEF2 RAPGEF3 RARRES2 RASA4 RASAL2 RASGRF2 RASGRP3 RASSF4 RASSF8 RASSF9 RBM22 RBMS2 RBP1 RBP7 RCAN1 RCSD1 RDX RECK REEP1 REEP3 REEP5 RELL1 RELN REP15 REPS2 REXO2 RFC1 RFLNB RFTN1 RGCC RGS16 RGS3 RGS5 RHBDF2 RHOB RHOC RHOJ RHOU RINL RNASE1 RNASEH2C RNASEK RND3 RNF144B RNF152 RNF181 RNF19A RO60 ROBO3 ROMO1 RPL13A RPL31 RPL32 RPL34 RPL36A RPL37 RPL4 RPLP0 RPN2 RPS18 RPS2 RPS23 RPS26 RPS27L RPS4Y1 RPS6 RPS6KA5 RPSA RRAD RRAS RSAD2 RSPO3 RWDD1 RYR3 S100A10 S100A11 S100A13 S100A16 S100A4 S100A6 S1PR1 S1PR4 SAP18 SASH1 SAT1 SAV1 SBSPON SCARA3 SCARB1 SCARB2 SCG3 SCN11A SCN3A SCN3B SCN9A SCNN1B SDC3 SDC4 SDF2L1 SEC14L1 SEC31A SEC61B SELE SELENOM SELENOP SELENOT SELENOW SELP SEMA3A SEMA3D SEMA3E SEMA3G SEMA6A SEMA7A SERF2 SERINC1 SERPINB1 SERPINB6 SERPINB9 SERPINE1 SERPINE2 SERPINH1 SERTAD1 SESN3 SF3B5 SGCE SGIP1 SGK1 SGMS2 SH3BGRL2 SH3BGRL3 SH3BP5 SH3RF2 SHC1 SHC2 SHE SHROOM1 SHROOM4 SIN3B SIPA1 SIPA1L2 SIRPA SIVA1 SKP1 SLC12A2 SLC14A1 SLC15A3 SLC16A11 SLC16A3 SLC22A23 SLC24A1 SLC25A25 SLC25A37 SLC25A6 SLC27A3 SLC2A1 SLC2A3 SLC38A1 SLC38A2 SLC40A1 SLC45A4 SLC48A1 SLC4A7 SLC6A6 SLC7A1 SLC7A11 SLC7A2 SLC9A9 SLCO2A1 SLCO2B1 SLFN5 SLPI SLURP2 SMAD1 SMAD3 SMAD6 SMAGP SMARCA2 SMIM19 SMIM7 SMOC1 SMTN SMYD2 SNAI1 SNCA SNCG SNRK SNTB2 SNX2 SNX9 SOCS3 SOD2 SON SORBS1 SORBS2 SORT1 SOS1 SOX13 SOX17 SOX18 SOX4 SOX7 SPARC SPARCL1 SPATA13 SPCS1 SPCS2 SPECC1 SPHK1 SPNS2 SPOCK1 SPPL2A SPRY1 SPTAN1 SPTBN1 SPTLC2 SQSTM1 SRGAP3 SRGN SRP14 SRPK1 SRPX SSH1 SSR3 SSR4 SSUH2 ST6GAL1 ST6GALNAC3 ST8SIA6 STAB1 STAB2 STAT1 STC1 STEAP4 STK32B STK38L STMN1 STOM STON2 STOX2 STX7 STXBP6 SULF1 SULF2 SULT1B1 SUMO2 SURF4 SWAP70 SYNE1 SYNE2 SYNJ2 SYNM SYNPO SYNPO2 SYT1 SYT11 SYT15 TACC1 TACR1 TACSTD2 TAGLN TAGLN2 TANC2 TAPBP TBX1 TBX3 TC2N TCF15 TCIM TCN2 TERF1 TESC TFF3 TFPI TFPI2 TGFB1 TGFB2 TGFBR2 TGFBR3 TGFBRAP1 TGM2 TGOLN2 THBD THBS1 THEM6 THSD1 THSD4 THSD7A TIAM1 TIE1 TIMM13 TIMP1 TIMP2 TIMP3 TIMP4 TINAGL1 TIPE1 TIPE3 TJP1 TKT TLE1 TLE5 TLL1 TLN1 TLN2 TM4SF1 TM4SF18 TM6SF1 TMBIM4 TMBIM6 TMC7 TMED3 TMED9 TMEM100 TMEM120A TMEM123 TMEM140 TMEM158 TMEM178A TMEM204 TMEM205 TMEM273 TMEM35B TMEM47 TMEM50A TMEM59 TMEM63A TMEM88 TMEM9 TMEM98 TMOD1 TMOD2 TMSB10 TMSB4X TMT1A TMTC1 TMX4 TNFAIP3 TNFRSF11A TNFRSF12A TNFRSF1B TNFRSF21 TNFRSF4 TNFRSF6B TNFSF15 TNIP1 TNK2 TNXB TOMM6 TOR4A TOX2 TP53I11 TPD52L1 TPI1 TPM1 TPM2 TPM4 TPO TPT1 TRAM1 TRAPPC10 TRAPPC5 TRAPPC6A TRIOBP TRMT9B TSHZ2 TSPAN11 TSPAN13 TSPAN2 TSPAN4 TSPAN5 TSPAN7 TSPO TTLL3 TTN TUBA1A TUBA4A TUSC3 TXN TXNDC17 TXNDC5 TXNIP TXNL4B TXNRD1 UACA UBE2H UBE2M UBTD1 UCHL1 UCP2 UGP2 UNC50 UNC5B UPP1 UQCR11 UQCRQ USHBP1 USP13 USP31 USP33 USP54 UTRN VAMP8 VAV3 VCAM1 VCAN VCP VDAC1 VEGFA VEGFB VEGFC VIM VPS35L VPS36 VSIR VWA1 VWF WFS1 WIPF3 WNK1 WSB1 WWTR1 XAF1 YBX1 YPEL2 YWHAG YWHAH YWHAQ ZBTB16 ZBTB38 ZDHHC14 ZDHHC17 ZFAND2A ZFHX3 ZFP36L1 ZFPM2 ZMYND8 ZNF385D ZNF467 ZNF706
Column: pone.0296264.s012.xlsx-S1_File_EC_Markers-gene

Genes (758): A2M ABCA8 ABCC9 ABL2 ABR ACKR3 ACTA2 ACTB ACTG2 ACTN1 ACTN4 ACVRL1 ADAMTS2 ADAMTS4 ADARB1 ADCY3 ADGRE5 ADGRF5 ADGRL3 ADH5 ADIRF ADISSP ADM ADRA2A ADRA2C AEBP1 AHNAK AHNAK2 AHR AK1 AKAP1 AKAP12 ALDH1A1 ALDH1B1 ANGPT1 ANGPT2 ANKRD10 ANO1 ANTXR1 ANXA2 ANXA5 APBB2 APOE APOLD1 ARHGAP15 ARHGAP21 ARHGAP6 ARHGDIB ARHGEF10L ARHGEF7 ARL6IP5 ARPC1A ASAH1 ASAP1 ASPH ASPN ATF3 ATP13A3 ATP1A2 ATP6V0E1 AVPR1A B2M BACE2 BAG2 BASP1 BCAM BST2 BTG1 BTG2 C11orf96 C12orf75 C1QTNF1 C1R C1S C1orf21 CABIN1 CACNA1A CALM1 CALM2 CALR CALU CAMK2N1 CANX CAPN2 CARHSP1 CASQ2 CAV1 CAV2 CAVIN2 CAVIN3 CCDC102B CCDC107 CCDC3 CCDC6 CCDC80 CCDC85B CCL2 CCN3 CCN5 CCNL1 CD276 CD302 CD36 CD44 CD59 CD63 CDC42EP3 CDC42EP5 CDH13 CDH6 CDKN1A CEBPD CELF2 CES1 CFH CFL2 CHN1 CHRDL1 CISD1 CKB CLEC11A CLIC4 CLIP1 CLMN CLSTN2 CLTB CLU CMPK1 CNN1 CNN3 CNR1 CNTN4 COL15A1 COL1A1 COL1A2 COL3A1 COL4A1 COL4A2 COL5A1 COL5A2 COL5A3 COL6A1 COL6A2 COL6A3 COX17 COX4I2 COX7A2 COXFA4 COXFA4L2 CPM CPXM2 CREM CRIP1 CRIP2 CRLF1 CRYAB CSDC2 CSGALNACT1 CSPG4 CSRNP1 CSRP1 CSRP2 CST3 CTSB CTSC CTSD CUX1 CXCL12 CYB5R3 CYBA CYCS CYFIP2 CYGB DAAM1 DACT3 DBNDD2 DCN DES DLC1 DMD DMPK DNAJA1 DNAJB1 DPYSL2 DPYSL3 DST DSTN DUSP8 DYNLT1 ECRG4 EDIL3 EDNRA EDNRB EFEMP1 EFHD1 EGR1 EIF4A1 ELK3 ELN EMILIN1 EMP1 EMP3 ENAH ENG ENO1 EPB41L2 EPHX1 EPS8 ERRFI1 ESAM ETS2 EXT1 EZR FABP3 FABP4 FABP5 FAM107B FAM114A1 FAM13C FAM162B FBLIM1 FBLN1 FBN1 FBXO32 FGF2 FGF7 FGFR1 FHL2 FILIP1 FKBP5 FLNA FLNB FLNC FMOD FN1 FNBP1 FNDC3B FNIP2 FOS FOXC1 FOXP1 FRMD3 FRMD4A FRZB FSTL1 FTH1 FTL FXYD5 FXYD6 GADD45B GADD45G GAPDH GAS6 GBE1 GGT5 GJA4 GLDN GLIPR1 GLS GOLGA4 GPR20 GPRC5C GPX3 GRIP2 GRN GSN GUCY1A2 GYPC H1-10 H3-3B HCFC1R1 HDLBP HES4 HEY2 HIC1 HILPDA HLA-A HLA-B HLA-C HMCN2 HMOX2 HRH2 HSP90AA1 HSP90B1 HSPA1A HSPA1B HSPA5 HSPB7 HSPG2 HTRA1 ID2 ID3 ID4 IDH2 IER2 IER5 IFITM1 IFITM2 IFITM3 IGFBP2 IGFBP4 IGFBP5 IGFBP6 IGFBP7 IMMP2L IMPDH2 INAFM1 INHBA INPP4B INPP5A IRAG1 IRF2BP2 ISLR ISYNA1 ITGA1 ITGA11 ITGA3 ITGA5 ITGA8 ITGB1 ITGBL1 ITIH5 ITPK1 JAG1 JUN JUNB KCNAB1 KCNE4 KCNJ8 KCNMB1 KDELR2 KIAA0040 KIF5B KLF2 KLHL23 KRT18 LAMA4 LAMA5 LAMB1 LAPTM4A LAPTM4B LBH LGALS3 LGALSL LGI4 LHFPL6 LIMA1 LIMS2 LIN7A LINGO1 LMCD1 LMOD1 LOXL1 LOXL2 LPAR1 LPL LPP LRP1 LRRC10B LRRFIP1 LTBP1 LTBP4 LURAP1L LY6E MACF1 MAML2 MAP2K3 MAP3K20 MAP3K7CL MAPRE2 MARCKS MBNL1 MBNL2 MCAM MDK MEDAG MEF2C MEF2D MFAP4 MFGE8 MGP MGST3 MICAL2 MICAL3 MIDN MINDY2 MLXIP MOB2 MORF4L2 MPZL1 MRAS MRGPRF MRPS6 MRTFB MSX1 MT1A MT1E MT1F MT1M MT2A MTCH1 MTHFD1L MTHFD2 MUSTN1 MVP MXRA7 MYC MYH10 MYH11 MYH9 MYL6 MYL9 MYLK MYO10 MYO1B MYO9B MYOF MYOM1 NABP1 NACA NAV2 NBL1 NCK2 NCKAP5 NCOA7 NDRG2 NEDD9 NET1 NEURL1B NEXN NFIA NFIC NFIL3 NFIX NHERF2 NIBAN1 NIBAN2 NID1 NME2 NMNAT2 NNMT NOP53 NOTCH3 NPNT NR2F2 NR4A1 NR4A2 NRARP NRGN NRIP2 NRP2 NT5DC2 NTN4 NTRK2 NTRK3 NUCB2 NUDT4 OAF OAZ2 OLFML2A OLFML2B OR51E1 OSBPL1A P2RX1 P4HB PABPC1 PAG1 PALLD PALM2AKAP2 PALMD PARVA PAWR PCDH7 PCOLCE PCSK7 PDE4D PDGFA PDIA3 PDIA6 PDLIM1 PDLIM2 PDLIM3 PDLIM4 PDLIM5 PDLIM7 PEA15 PEAK1 PFDN5 PFKP PFN1 PGF PGLS PHLDA1 PHLDA2 PHLDA3 PHYHIP PIGT PIK3R1 PIM3 PIP5K1B PKD1 PKM PLCG2 PLEKHG3 PLEKHH2 PLEKHO1 PLIN2 PLIN3 PLK2 PLN PLOD2 PLPP1 PLXDC2 PMEPA1 PMP22 PNRC1 PODN PPFIBP1 PPIB PPM1L PPP1CB PPP1R12A PPP1R12B PPP1R12C PPP1R15A PPP1R3B PPP1R3C PRELP PRKAA2 PRKAG2 PRKAR2B PROCR PROS1 PRPH PRRX1 PRSS23 PRUNE2 PRXL2A PSAP PSME1 PTEN PTGIS PTK2 PTP4A2 PTP4A3 PTTG1IP PXDN PYGB RAB20 RAB23 RAB31 RACK1 RAMP1 RARRES2 RASD1 RASL12 RASSF3 RBM24 RBMS3 RBPMS2 RCAN2 RCN1 REM1 RERG RERGL REXO2 RFTN1 RGS16 RGS5 RHOB RHOBTB3 RNF152 RNF180 ROCK1 RPL10 RPL10A RPL11 RPL12 RPL13 RPL17 RPL18 RPL18A RPL19 RPL22L1 RPL26 RPL28 RPL29 RPL3 RPL30 RPL32 RPL34 RPL35 RPL35A RPL36 RPL36A RPL37 RPL39 RPL41 RPL6 RPL7A RPL8 RPLP0 RPLP2 RPS12 RPS13 RPS15 RPS15A RPS18 RPS19 RPS2 RPS23 RPS24 RPS26 RPS27 RPS27A RPS27L RPS28 RPS3 RPS3A RPS4X RPS5 RPS7 RPS8 RPS9 RPSA RRBP1 RTN4 S100A10 S100A11 S100A13 S100A16 S100A4 S100A6 SAMHD1 SASH1 SBSPON SDC4 SEC61A1 SEMA5A SEPTIN11 SEPTIN4 SERPING1 SERPINI1 SGCA SH3BGRL SH3BGRL3 SH3BP5 SH3PXD2A SH3RF1 SHOX2 SLC12A2 SLC1A5 SLC2A3 SLC38A2 SLC39A14 SLC7A2 SLCO3A1 SLMAP SLX9 SMAD7 SMTN SMTNL2 SNCG SNX9 SOCS3 SOD3 SORBS1 SORBS2 SORT1 SPARC SPARCL1 SPRY1 SPRY2 SPTBN1 SRPX SSR4 SSTR2 STEAP4 STK38L SULF1 SUSD2 SUSD5 SVIL SYNE2 SYNM SYNPO2 TBC1D1 TBX2 TBX3 TBXA2R TCEAL1 TCEAL3 TCEAL4 TCIM TES TFPI TGFBI TGM2 THBS1 THBS2 THRA THY1 TIMP1 TIMP2 TIMP3 TIMP4 TINAGL1 TJP1 TLE2 TLE5 TLN1 TM4SF1 TMEM176A TMEM176B TMEM47 TMOD1 TMSB10 TNC TNFAIP3 TNXB TOB1 TOB2 TPM2 TPM4 TPPP3 TRIB2 TRIM47 TRNP1 TSC22D1 TSC22D3 TSPAN4 TTC3 TUBA1B TUBB TUBB6 TXNIP TXNRD1 TYMP UACA UBA2 UQCRB USP2 UTRN VCAN VGLL3 VIM VPS13A WFDC1 WTIP WWTR1 YBX1 YBX3 YWHAH ZBTB7C ZEB2 ZFHX3 ZFP36 ZNF331
Column: pone.0296264.s012.xlsx-S2_File_SMC_Markers-Unnamed_0; pone.0296264.s012.xlsx-S2_File_SMC_Markers-gene

Paper: PMC10783777 (part 1 of 3)
